Gene lists read by software from the paper's tables and supplementary files (Rummagene). Names were converted to human gene symbols, whatever the organism studied; row order is not kept.

Genes (12): CCL2, CCL3, CCL4, CSF2, IL10, IL13, IL15, IL2, IL4, IL5, IL6, IL7
Column: main.nxml--Cytokine
Caption: levels between subjects who experienced sCRS and those who did not are reported in **Tables 1**  Differences in cytokine levels for subjects with sCRS and sNTXCCL2CCL3CCL4GMCSFIFN-ɣIL-1βIL-2IL-4IL-5IL-6IL-7IL-8IL-10IL-12IL-13IL-15TNF-α

Paper: PMC9643340
